Paper: PMC6989054
Gene lists read by software from the paper's tables and supplementary files (Rummagene). Names were converted to human gene symbols, whatever the organism studied; row order is not kept.

Column: v1.xml-Table_1-Near_Gene
Genes (10): CDC42, DCHS1, EXOC6, CELSR2, LPA, EXOC4, ABCC4, PALMD, LGI2, EXOC8
